Source: Rummagene, which extracts columns of genes from supplementary tables. Genes are given as human symbols even where the study used another organism, and not in the table's order.

Genes (15): EDAR SRPX CEP55 RCAN2 RGS2 STC2 SHCBP1 OLR1 KLF4 SLC7A11 PHLDA1 THY1 CCN4 DSC2 ADRA2A
Column: fimmu-13-934124.nxml--Gene_pair_1
Caption: of 18 CRSRGPs, including 24 circRNA regulatory stemness-related genes, to predict CRC patient prognosis (**Table 1**)  List of the 18 CRSRGPs in the prognostic signatureLPCAT1PCK1SHCBP1PTGS2STC2EDARRGS2MMP1APOBEC3BPROX1AKAP12ADRA2ATNFRSF11BPLCB4

Genes (14): LPCAT1 EDAR PROX1 ADRA2A TNFRSF11B PTGS2 RGS2 SHCBP1 PCK1 APOBEC3B PLCB4 STC2 MMP1 AKAP12
Column: fimmu-13-934124.nxml--Gene_pair_2

Genes (141): IL10RA MFSD1 MNDA KLRK1 NCKAP1L NKG7 GMFG ITGAL CTSS CSTA IL4R FGR HLA-DRA RHOH S100A8 ALOX5AP IL2RG HLA-G PRF1 ARHGEF6 CLEC4A HLA-DPB1 LSP1 PTPRCAP FGL2 LST1 GBP1 DOCK2 EVI2B RGS1 TRAF3IP3 IL32 CD300A ARHGDIB FYB1 RASSF2 SELL HCLS1 LGALS9 RNASE6 MAFB PTPRE ADCY7 TNFRSF1B S100A9 ITK LAIR1 NCF4 PTGER4 CD3D LAPTM5 CST7 CLEC2B IKZF1 HLA-DMA ARHGAP15 GZMK ITGB2 MSN CCR7 WIPF1 GIMAP6 AOAH IL7R CD48 BIN2 PLEK CYBB IFI30 SELPLG LPXN GPR65 NCF2 GIMAP4 IL2RB SRGN EMP3 LTB CCDC69 CD69 MICAL1 IRF8 CD37 HLA-DPA1 RABGAP1L LILRB2 CD302 RAB27A HLA-E HLA-B VNN2 VAV1 CD52 CCL5 TAP1 TCIRG1 RAC2 ZAP70 FLI1 BCL2A1 SH2B3 CASP1 ITGA4 ADAM8 CD74 NFKBIA LILRB1 LCK CD53 CD27 SAMHD1 SLA TPST2 HCK GZMH TYROBP PTPRC HLA-F PSTPIP1 FCER1G RHOG MYO1F GBP2 CD247 GLRX TGFB1 TPP1 GMIP GNLY LY96 CORO1A CD2 P2RY14 GZMB LYZ LCP2 KLRB1 PVRIG PTGER2 TNFAIP3 IL18RAP
Column: DataSheet_1.xlsx-gene-Supplementary_Material_A_gene_list_of_immune_signature
Caption: score, immune score, and infiltration levels of 22 different immune cells in CRC patients (**Supplementary Material**)  Click here for additional data file

Genes (131): NCF4 IRF8 LPXN CD302 ITGAL HCK FCER1G S100A8 GZMH LAIR1 RHOH EVI2B BIN2 GBP2 GPR65 TPP1 CCR7 GLRX IFI30 ITGA4 PTPRE SH2B3 ARHGAP15 FGL2 LGALS9 NCKAP1L PTGER2 CYBB P2RY14 SRGN MSN RGS1 CD247 PTPRC CTSS ZAP70 PTGER4 PVRIG CORO1A CSTA ARHGDIB CLEC4A ALOX5AP CD37 LCK IL10RA ITGB2 TNFAIP3 FGR PTPRCAP IL18RAP VNN2 MNDA GZMK NKG7 GZMB NFKBIA CD27 VAV1 CST7 GMFG TCIRG1 HLA-G RABGAP1L SLA IL4R ADAM8 BCL2A1 CD52 IL2RB CD74 NCF2 RAB27A LILRB1 IL2RG ARHGEF6 MICAL1 CCDC69 DOCK2 PRF1 TGFB1 LY96 GNLY CD3D EMP3 MFSD1 TNFRSF1B LYZ IKZF1 LSP1 CASP1 MYO1F PSTPIP1 FLI1 RNASE6 RASSF2 AOAH LCP2 SELL FYB1 MAFB ITK LILRB2 TYROBP TPST2 SAMHD1 TRAF3IP3 GIMAP6 CD53 LAPTM5 HCLS1 CLEC2B KLRK1 CD2 WIPF1 HLA-B GIMAP4 CD48 RAC2 SELPLG KLRB1 GMIP IL32 S100A9 ADCY7 PLEK RHOG GBP1 IL7R CD300A CD69
Column: DataSheet_1.xlsx-gene-Unnamed_2
Caption: score, immune score, and infiltration levels of 22 different immune cells in CRC patients (**Supplementary Material**)  Click here for additional data file

Paper: PMC9357884
